Paper: PMC7140698
Gene lists read by software from the paper's tables and supplementary files (Rummagene). Names were converted to human gene symbols, whatever the organism studied; row order is not kept.

Column: cells-09-00732.nxml--Gene_Name
Caption: S4. The relative expression values of the innate immune response-related mRNAs are shown in **Table 1**  Cellular genes involved in the IFN response differentially modified during influenza virus infection in Dot1L inhibited A549 cellsOAS2IFNL1IFNL2IFNL3IL17FMX2IL13IFNB1IL17CIRF7IFIT2MX1OASLIFI6IFI44ISG15IFIT1IFIT3TRIM22TRIM21OAS1TRIM56IL15TRIM25TRIM68TRAF2
Genes (25): IFI6, IFNL2, TRIM21, ISG15, IL17C, IFIT3, IFNB1, TRIM68, IFNL3, TRIM56, OAS2, OAS1, IRF7, IL17F, TRAF2, OASL, TRIM22, MX2, IFIT2, IFI44, IL15, IFNL1, MX1, IFIT1, IL13
